Gene lists read by software from the paper's tables and supplementary files (Rummagene). Names were converted to human gene symbols, whatever the organism studied; row order is not kept.

Genes (9): HSD11B1, STAR, FDX1, CYP21A2, CYP17A1, POMC, HSD3B2, CYP19A1, MC2R
Column: srep15345.nxml--Hormone_Transcript
Caption: hanging net. The basal levels of PREG and DHEA were significantly higher in RJF (**Table 1**)  Results of the statistical analysis of hormonal variables and qPCR shown in Fig. 1, 2, 3. The analysis is based on Generalized Linear Models with breed, treatment, and sex in the modelBaseline CORT10 min CORTPREGDHEAMC2RSTARPOMCCH25FDX1CYP17A1CYP19A1CYP21A2HSD3B2HSD11B1

Paper: PMC4608001
